Paper: PMC4806981
Source: Rummagene, which extracts columns of genes from supplementary tables. Genes are given as human symbols even where the study used another organism, and not in the table's order.

Column: ppat.1005478.s001.xlsx-S1-Unnamed_1
Caption: that statistically promoted or suppressed HeV infection without adversely impacting cell numbers (Fig 1B, **S1 Table**)  Host genes required for Hendra virus infection.(XLSX)  Click here for additional data file
Genes (570): ABCC11, ABCE1, ABHD8, ACD, ACOT8, ACTG1, ADAMTSL5, ADCY7, ADNP, ADSS2, AGA, AGXT2, AIPL1, AKAP10, AKR1B1, ALX1, AMBP, ANKRD9, ANO8, ANXA13, AOC3, AP2M1, APC, APOBEC4, APOO, AQR, ARHGAP29, ASCC2, ASGR1, ATG101, ATL1, ATP10A, ATP13A4, ATP6V0D1, ATP8B2, AVP, B3GNT6, B4GALT1, B9D1, BACH2, BAGE4, BAGE5, BBC3, BCL2, BCL2L12, BCO2, BEX5, BICDL1, BNIPL, BRINP2, BTF3, BUD31, C14orf119, C17orf78, C2orf68, C4orf36, C6orf58, CACTIN, CAGE1, CALML6, CAMK2N2, CANT1, CBLN4, CCDC12, CCDC18, CCDC42, CCDC7, CCDC8, CCDC82, CCDC93, CD274, CDS1, CDS2, CEP152, CEP72, CETN1, CFAP410, CFAP47, CFAP70, CFAP77, CHAF1A, CHD8, CHST1, CHTF8, CHTOP, CLDN14, CLEC1A, CLEC4A, CLEC9A, CLINT1, CNOT12, CNOT2, COL20A1, COL28A1, COL9A1, COPB2, COPZ2, COQ2, COX7C, CRAT, CRH, CRISPLD2, CRK, CSE1L, CSF2RA, CSRNP1, CTCF, CTTN, CYBC1, CYS1, DAD1, DBX1, DCAF13, DDHD2, DDX10, DDX31, DDX41, DDX42, DDX50, DEFB108B, DEFB129, DERL3, DHX30, DHX37, DISP2, DKKL1, DLEC1, DLG5, DLGAP4, DMGDH, DNTTIP2, DYDC1, DYNC2LI1, DYSF, EFTUD2, EHBP1, EIF2S3, ELK4, ELMO3, ELOF1, EPYC, ESCO2, ESF1, EVL, EWSR1, FADS1, FAM110C, FAM117A, FAM131B, FAM135B, FAM161A, FAM209A, FAM89A, FBL, FBXO9, FCF1, FCHO2, FGFBP3, FGFR1OP2, FHIT, FLNC, FMOD, FOXL1, FOXO4, FOXP4, FRZB, FUBP1, FUT8, GAGE4, GALNT17, GASK1B, GBF1, GCK, GCOM1, GFUS, GIMAP7, GJB3, GLE1, GLRX, GLS, GNG8, GNL3L, GOLPH3, GOSR1, GP1BA, GPBP1L1, GPR12, GSTA5, GTF2IRD1, GTPBP4, H1-6, H2AC11, H2AC13, HAGH, HAUS2, HDAC6, HDC, HELZ, HHEX, HLA-DOB, HLA-DRB3, HMBOX1, HMGA1, HMGCS2, HMGN1, HMX1, HNRNPA1L2, HOXB9, HPGD, HSD11B2, HSD17B14, HSD17B8, HSPB2, HSPBAP1, IFI16, IFT43, IHO1, IL1B, IL1RAPL1, IL33R, IL4I1, ILRUN, IMP4, IMPDH2, ING2, INTS5, INTS7, IQCF3, IRF5, ISY1, ISYNA1, ITGA8, ITGAL, IZUMO4, JDP2, KANK3, KCNJ8, KIAA0586, KIAA1143, KIF2A, KIFC3, KIRREL1, KIZ, KLF12, KLF6, KLHL28, KNDC1, KPNA2, KPRP, KRT28, KRT78, KRTAP1-3, LAMA2, LAT2, LCE2B, LCN8, LDB3, LDHAL6B, LGALS7B, LIF, LILRB3, LIN54, LINGO2, LIPE, LIPN, LRATD1, LRRIQ1, LRRN1, LSM1, LSM14A, LSM14B, LSM2, LSM3, LUC7L, LYG2, MACF1, MARCO, MCM3AP, MECR, MED14, MED25, MED26, MED28, MED9, METTL4, METTL8, MFAP5, MGAT2, MGST3, MICU1, MITF, MPHOSPH10, MPND, MPZL3, MROH7, MRPL12, MRPL9, MRPS11, MS4A7, MSH4, MT1A, MT1M, MTHFD2, MTNAP1, MTUS1, MTX1, MUC16, MYBL1, MYH13, MYL3, MYMK, MYORG, MZT2B, NAA38, NAMPT, NAP1L2, NAP1L4, NASP, NBEA, NCAN, NDEL1, NDUFA2, NEDD8, NENF, NEU1, NFE2, NFIC, NFKBIL1, NFYC, NIPBL, NIPSNAP3B, NKX2-5, NLRP7, NOL10, NOTCH2, NR1H4, NR4A2, NUP153, OBSL1, OCLN, OGDHL, OR10W1, OR13C3, OR1F1, OR2L3, OR2M2, OR2T4, OR4K2, ORAI3, PAICS, PARVB, PATE1, PAX2, PCBD1, PCBP3, PCDHA9, PDLIM1, PEX3, PGM1, PIEZO1, PIK3CA, PITPNM1, PLA2G2A, PLA2R1, PLXNA1, PNO1, POLD2, POLD3, POLR2I, POLR2L, POLR3E, POLR3G, POMT2, POU2AF2, PPIE, PPIL4, PPME1, PRAM1, PRAMEF1, PRB2, PREX1, PRPF6, PRR15, PRXL2B, PSAP, PSD3, PSME1, PTTG1, PWP2, PYCR1, PYCR2, PYGM, RAB23, RAB33A, RAI14, RAPGEF6, RAX2, RBM22, RBM42, RBP4, REEP6, REG3A, REM2, REPS1, RETSAT, REV3L, RIMKLA, RMP64, ROGDI, RORB, RPF1, RPL13, RPL13A, RPL18, RPL19, RPL24, RPL27A, RPL30, RPL4, RPL7A, RPP25L, RPP40, RPS23, RSAD2, RUVBL1, RWDD2A, SAP18, SAP30BP, SARS2, SBF2, SCMH1, SCML2, SEC14L4, SEL1L, SELPLG, SERPINB5, SERPINH1, SERTAD3, SETX, SFXN5, SH2B3, SHROOM1, SIAH1, SIRT2, SKP1, SLC18B1, SLC22A16, SLC2A11, SLC47A2, SLCO4C1, SMAD4, SMARCA1, SMARCD1, SMC3, SMG7, SMR3B, SMYD2, SNRNP27, SNW1, SNX4, SOHLH2, SORD, SOWAHB, SOX15, SP7, SPANXA2, SPANXD, SPATA21, SPATA31A1, SPATA31D1, SPMIP4, SPRR1B, SPRY1, SPTLC1, SRRM2, SRSF5, ST8SIA3, STAB1, STEEP1, STING1, STRAP, STXBP2, SULT1A4, SUPT5H, SYF2, SYMPK, SYNGR2, SYTL5, TAF11, TBC1D3B, TBL3, TCEAL1, TCEANC2, TEF, TGM7, TGOLN2, TGS1, THOC2, THSD7B, TIMM17A, TMCO1, TMEM109, TMEM116, TMEM139, TMEM150A, TMEM174, TMEM183A, TMEM190, TMEM248, TMEM263, TMEM43, TMEM86A, TMOD1, TNFRSF13B, TNFSF4, TP63, TPPP, TPR, TRAK1, TRHR, TSC2, TSHZ3, TSPAN2, TTC9B, TTK, TTR, TUBB3, UBA52, UBD, UBQLN4, UBXN6, UGT1A4, UGT1A7, UPF2, UTP11, UTP3, UTP6, VDR, VGF, VPS33B, WDR46, WNT3, XAB2, XIRP1, XKR6, XPO1, XYLT1, YIPF1, YPEL5, YTHDC1, ZBED8L, ZBP1, ZBTB10, ZCCHC2, ZFC3H1, ZFP82, ZFPM2, ZFTRAF1, ZKSCAN5, ZNF350, ZNF398, ZNF414, ZNF425, ZNF471, ZNF490, ZNF548, ZNF624, ZNF687, ZNF93, ZRANB2

Column: ppat.1005478.s004.xlsx-S4-Supplementary_table_S5
Caption: of 66 medium- and high-confidence genes. Full details of virus titres are shown in **S4 Table**  Host genes required for infection by wild-type Hendra and Nipah viruses.(XLSX)  Click here for additional data file
Genes (66): ADCY7, AKAP10, AKT1, ALX1, AQR, BEX5, C6orf58, CBLN4, CDS1, CRK, CYS1, DDX10, EIF2S3, ESF1, FBL, GAGE4, GBF1, GCOM1, GTPBP4, HMGA1, HMX1, HOXB9, IFI27L1, IFITM3, IFT43, ILRUN, IMP4, ISY1, JDP2, KCNJ8, KIAA0586, KIAA1143, KPNA3, KPRP, LRRIQ1, LUC7L, MECR, MRPL12, MSR1, MYORG, NDUFA2, NFKBIL1, NIPSNAP3B, NKX2-5, NOSIP, ORAI3, POLR3E, PRAM1, PWP2, RPL13A, RPL7A, SAP18, SERPINH1, SLC47A2, SMR3B, SMYD2, SP7, STAB1, STEEP1, TBC1D3I, TTK, UBD, WNT3, XPO1, ZBP1, ZNF93

Column: ppat.1005478.s002.xlsx-S2-Unnamed_1
Caption: or suppressed HeV infection without adversely impacting cell numbers (Fig 1B, S1 Table and **S2 Table**)  Host genes that inhibit Hendra virus infection.(XLSX)  Click here for additional data file
Genes (619): AARD, ABHD16A, ABI1, ACMSD, ACOX1, ADAM17, ADAMTS1, ADGRF3, ADGRF5, ADGRL3, AFDN, AFF3, AHRR, AIMP2, AKAP19, AKIP1, AKR7A2, ALOX12, ANGPT4, ANGPTL7, ANKS4B, APOA1, APPBP2, ARFGAP1, ARHGAP6, ARL13A, ARL9, ARRDC3, ARSJ, ASAP1, ASIP, ATAD3A, ATAT1, ATP1A3, ATP6AP2, ATRNL1, AXIN1, AZU1, B4GALNT2, B4GALT3, BCAR3, BCL11A, BCL7C, BEND7, BEX1, BMAL2, BOK, BTG4, BTN3A2, C1orf159, C1orf174, C2CD2, C5orf46, C6orf118, C9orf85, CALHM2, CAPZB, CASKIN1, CBR4, CCDC141, CCDC171, CCL14, CCL24, CCL3, CCSER2, CD247, CD82, CDC20, CDC37, CDH10, CDK14, CELF1, CELF2, CENPC, CEP250, CEP57L1, CEP97, CFAP20DC, CFL2, CHMP1A, CHST13, CHST7, CIMIP2A, CISD1, CKMT2, CLEC1B, CLEC4E, CLPSL1, CNNM3, CNPY2, COG2, COL27A1, COL5A2, COX20, CPEB2, CPEB4, CPNE2, CRELD1, CRY1, CRYGB, CSGALNACT2, CSHL1, CTIF, CTNS, CUX2, CXCL3, CYCS, CYP26A1, CYP2B6, CYP46A1, CYP8B1, CYTH4, CYTIP, CYYR1, DCX, DDX20, DDX24, DDX3X, DEFB104B, DEFB119, DENND3, DENND5B, DEPDC1B, DEPDC7, DEXI, DGKK, DLGAP2, DNAJB11, DNAJC25-GNG10, DNAJC28, DOHH, DPH6, DRAP1, DSG2, DST, DUOX2, DYRK3, EEF1D, EEIG1, EFR3A, EHD1, EIF1, EIF1AX, EIF5, ELOA2, EME2, EML4, EN2, ENTPD8, EPHA5, ERRFI1, ETV1, EVPL, EXOSC3, FABP1, FAM133A, FAM149A, FAM24A, FAM24B, FAM8A1, FANCB, FBN3, FERMT3, FGD4, FMNL3, FMR1NB, FNDC3A, FOLR1, FOXL2, FRYL, FSD1, FSIP2, FSTL5, GAB2, GABARAPL1, GAD2, GADD45B, GADL1, GAGE2E, GALC, GATAD1, GBA2, GCNT4, GCSAM, GDI2, GIMAP2, GJB7, GJD3, GLCCI1, GLUD2, GMFG, GNA14, GNB1, GOLPH3L, GORASP2, GPD2, GPM6A, GPR15LG, GPR4, GRIPAP1, GRPEL1, GTPBP8, GZMK, H2AZ2, H3C2, H3C4, HAUS6, HCCS, HDAC7, HERPUD2, HGD, HLA-DRA, HMGA2, HMHB1, HNRNPA1, HOMER2, HP1BP3, HPCA, HPGDS, HTRA4, IAH1, IFIH1, IFNA17, IGLL1, IGSF5, IKZF4, IL3RA, IL4R, ILDR2, ILF2, INSIG2, IQCN, IREB2, JPT1, KCNA10, KCNC1, KCNJ14, KIAA1586, KIF1C, KIF21A, KIF25, KITLG, KLHDC1, KLHDC2, KLHL12, KLRC1, KRTAP20-1, KRTAP5-1, KRTCAP3, KYAT1, LAMA1, LAMP1, LAMTOR3, LCMT1, LDHA, LDOC1, LGMN, LGR6, LHCGR, LHFPL1, LHX6, LILRB2, LMX1B, LRRC4, LRRC66, LRRIQ4, LRRN4, LSM12, LTBP2, LTO1, LY6G6F, MACO1, MACROH2A2, MAGEL2, MAML3, MAMLD1, MAPK14, MAST4, MBD6, MBNL1, MCC, ME1, MEIS3, MEP1A, METTL27, MIF4GD, MINDY3, MMD2, MMP1, MN1, MNS1, MOB2, MOB3C, MRAP2, MRPL15, MRPS9, MSL3, MTMR2, MTSS1, MXRA8, MYBPC2, MYBPH, MYCT1, MYL10, MYL4, MYO10, MYOC, MYOZ1, N4BP1, NAP1L1, NBN, NCR2, NDRG2, NDST2, NDUFB2, NEUROD6, NF1, NFIL3, NFKBIB, NIPSNAP3A, NLGN4Y, NLRP13, NLRP2, NOBOX, NOL4, NOP16, NSA2, NSUN6, NSUN7, NUDT17, OCM2, OIP5, OLFM4, OR10A7, OR10K2, OR1D5, OR1G1, OR2A4, OR2D3, OR2G3, OR2T27, OR2W3, OR3A1, OR4A15, OR4A5, OR4B1, OR4C11, OR4P4, OR51A7, OR51D1, OR52E6, OR5AC2, OR5H1, OR5M1, OR6C3, OR6C74, OR6M1, OR6V1, OR6Y1, OR7E24, OR8B3, OR8D1, OR8H1, OR8K3, ORM1, OSBPL5, PABPC1, PAFAH1B1, PAQR6, PCDHA3, PCDHA4, PCDHB2, PCDHGA2, PCNX1, PCP2, PDE6D, PDZK1, PGF, PGM5, PHOSPHO1, PIGN, PIK3R3, PIMREG, PKD1L1, PKDREJ, PLAC8, PLEKHJ1, PLIN1, PLVAP, PLXNB1, PLXNC1, PMAIP1, POLDIP3, POLN, POLR1H, POLR3F, POM121L2, POMT1, POPDC3, PPP1R3F, PPP3CB, PRAF2, PRDM10, PRH1, PRKAB1, PRM2, PRR7, PRSS1, PSMG1, PTCH1, PUM1, QDPR, QRFP, R3HCC1L, RABGAP1, RAET1G, RALGAPA1, RALGAPB, RASIP1, RASL10A, RASSF4, RBM14, RBM18, RBM45, RBMS1, RECK, RETREG3, REXO4, RGR, RGS14, RGS6, RHNO1, RHOV, RILPL2, RLN2, RMND5B, RNASE3, RNF133, RNPC3, ROBO2, ROMO1, RPUSD1, RSU1, RUSC2, SACS, SAPCD1, SASH1, SATB2, SBNO1, SCAF4, SCAI, SCFD2, SCG2, SCGB2A1, SCRN3, SCRT1, SCUBE2, SDAD1, SDR39U1, SERPINA10, SERPINA9, SERPINB8, SETD6, SFR1, SFRP1, SGCG, SH3BP5, SH3YL1, SIAE, SIL1, SIX5, SLC10A6, SLC15A4, SLC16A1, SLC17A9, SLC20A1, SLC25A35, SLC26A2, SLC26A6, SLC2A3, SLC35G1, SLC36A4, SLC40A1, SLC4A11, SLC4A4, SLCO2A1, SLITRK5, SLMAP, SMOC2, SMYD4, SNAPC2, SNRPN, SNX24, SNX8, SOX4, SP5, SP6, SPAG4, SPATA6L, SPATA9, SPIRE1, SPMIP2, SPRED1, SPTB, SRGAP1, SRPRA, SRRM1, SSB, SSR4, ST3GAL5, ST6GAL2, STARD3, STC2, STRA6, STX16, STX3, STXBP4, SUCLA2, SUCLG2, SULF2, SUN1, SUSD4, SWT1, TAF1D, TAF4B, TAFA1, TAP2, TAS2R50, TBC1D19, TBC1D7, TBX21, TCIM, TCL1B, TCP10L, TEAD1, TEDC1, TENM1, TESK2, TEX12, TFB2M, TIGD7, TINF2, TLR9, TM9SF2, TMEFF2, TMEM218, TMEM223, TMEM260, TMSB4X, TNFRSF1B, TOP1MT, TPT1, TRAF3IP2, TRIM16, TRIP11, TRMT10B, TSPAN33, TSPAN6, TTPAL, TXNDC9, UBA5, UBXN2A, UFC1, UGT2B17, UNC119B, UPF3A, URGCP, URI1, UROD, USP6NL, UTP14A, VCPIP1, VLDLR, VPS52, VSTM2L, WDR37, WDR91, WNT16, WNT2B, WNT7B, XG, ZBTB37, ZBTB39, ZBTB5, ZBTB9, ZC3HAV1L, ZCCHC8, ZDHHC12, ZFP69, ZIM2, ZMYND15, ZNF101, ZNF146, ZNF211, ZNF257, ZNF274, ZNF284, ZNF317, ZNF334, ZNF34, ZNF418, ZNF419, ZNF436, ZNF439, ZNF462, ZNF467, ZNF485, ZNF497, ZNF510, ZNF517, ZNF519, ZNF582, ZNF607, ZNF614, ZNF644, ZNF674, ZNF749, ZNHIT1, ZRANB1

Column: ppat.1005478.s003.xlsx-S3-Unnamed_1
Caption: mock values for 4/4 or 3/4, or 2/4 siRNAs, respectively required for HeV infection (**S3 Table**)  Validation of genes required for Hendra virus infection.(XLSX)  Click here for additional data file
Genes (199): ABCC11, ADCY7, ADSS2, AKAP10, AKT1, ALX1, ANXA13, AOC3, AQR, ATG101, ATP8B2, BACH2, BEX5, BUD31, C6orf58, CBLN4, CCDC18, CCDC42, CCDC8, CDS1, CFAP47, CHST1, CLEC1A, CNOT12, COPZ2, COX7C, CRK, CSF2RA, CYS1, DAD1, DBX1, DDHD2, DDX10, DDX50, DERL3, DYDC1, EIF2S3, ELK4, ELMO3, ELOF1, ERBB4, ESF1, FBL, FHIT, FLNC, GAGE4, GBF1, GCOM1, GLS, GOLPH3, GTPBP4, H2AC11, H2AC13, HDC, HHEX, HMGA1, HMGN1, HMX1, HOXB9, HSD17B14, HSD17B8, IDO1, IFI16, IFITM1, IFITM2, IFITM3, IFNE, IFNL1, IFNL3, IFT43, IL10, IL10RA, IL1B, IL33R, IL4I1, IL6R, IL6ST, ILRUN, IMP4, ING2, INTS5, ISY1, ISYNA1, ITGA8, JDP2, KCNJ8, KIAA0586, KIAA1143, KLHL28, KMO, KNDC1, KPNA3, KPRP, KRTAP1-3, LAMA2, LCE2B, LDHAL6B, LGALS7B, LIPE, LRRIQ1, LSM14B, LUC7L, MARCO, MCM3AP, MECR, MED26, METTL4, MFAP5, MGAT2, MGST3, MITF, MRPL12, MSR1, MYD88, MYORG, NAMPT, NDUFA2, NFIC, NFKBIL1, NIPSNAP3B, NKX2-5, NLRP3, NOA1, NOS1AP, NOSIP, NOTCH2, OBSL1, OR13C3, ORAI3, PAICS, PAX2, PIK3CA, PLA2G2A, PLA2R1, POLD2, POLR3E, POLR3G, PRAM1, PRPF6, PRR15, PSD3, PSME1, PTTG1, PWP2, RAI14, RBP4, REEP6, RPF1, RPL13A, RPL7A, RPP25L, SAP18, SEPTIN6, SERPINH1, SLC2A11, SLC47A2, SLCO4C1, SMARCA1, SMR3B, SMYD2, SNRNP27, SP7, SPATA31A1, SPRY1, ST8SIA3, STAB1, STEEP1, STRAP, SYNGR2, TBC1D3B, TCEAL1, TCEANC2, TDO2, TEF, TGM7, THOC2, TLR7, TMEM109, TSHZ3, TTC9B, TTK, TTR, UBD, UBQLN4, UGT1A4, UPF2, VDR, WNT3, XPO1, XYLT1, ZBP1, ZFP82, ZKSCAN5, ZNF350, ZNF398, ZNF414, ZNF548, ZNF687, ZNF93
